Gene lists read by software from the paper's tables and supplementary files (Rummagene). Names were converted to human gene symbols, whatever the organism studied; row order is not kept.

Genes (10): BAX, BCL2, CD24, CD44, GAPDH, MAZ, POU5F1, PROM1, SETD1B, THY1
Column: ijbsv21p4798s1.pdf-0-Antibody

Genes (8): CD24, CD44, GAPDH, MAZ, POU5F1, PROM1, SETD1B, SOX2
Column: ijbsv21p4798s1.pdf-1-Gene

Paper: PMC12374818
